Paper: PMC4801149
Source: Rummagene, which extracts columns of genes from supplementary tables. Genes are given as human symbols even where the study used another organism, and not in the table's order.

Column: dddt-10-1181.nxml--Kinases
Caption: we also confirmed that BS-181 is a specific inhibitor of CDK7. As shown in **Table 2**  Inhibition of cyclin-dependent protein kinase activity by BS-181CDK7CDK1CDK2CDK4CDK5CDK6CDK9
Genes (7): CDK1 CDK2 CDK4 CDK5 CDK6 CDK7 CDK9
